Source: Rummagene, which extracts columns of genes from supplementary tables. Genes are given as human symbols even where the study used another organism, and not in the table's order.

Genes (59): LAMC1, CD79A, APOBEC3F, FCRL3, CXXC5, COBLL1, BCL11A, BANK1, CIITA, DENND5B, PIK3C2B, CXCR5, CD74, ZNF395, KMO, OSBPL10, KCNG1, BTLA, CNTNAP2, EBF1, SEL1L3, SWAP70, E2F5, CD40, TLR10, AFF3, FAM167A, GNG7, FCRL5, POU2AF1, CD19, ZNF296, CD22, GGA2, PAOX, TCL1A, SHMT2, LARGE1, TCF4, RASGRP3, BLK, HLA-DOA, PPP1R14A, TNFRSF13C, PTK2, PLPP5, TSPAN13, TNFRSF13B, FCRL2, NIBAN3, PRICKLE1, PMEPA1, CDCA7L, CR2, TCTN1, TCL1B, CYB561A3, VPREB3, CCR6
Column: pone.0132542.s017.docx-0-Symbol
Caption: One WGCNA module (Royal Blue, 86 probes, Fig 5B, **S6 Table**)  List of genes in the Royal Blue module, which was significantly associated with an ASD diagnosis in 22q11DS.(DOCX)  Click here for additional data file

Genes (271): GBP5, MRPL52, SLC18B1, SEPHS1, LDLR, METRNL, USP13, SASH1, NME8, TFDP3, LEPROTL1, PSIP1, KDSR, C17orf58, COLQ, SOS1, GK2, ACTR3B, TMEM41B, ARHGAP25, DNASE2, CACYBP, COCH, WIPF2, GZMB, PTP4A3, CNOT7, KITLG, PRKRA, SLAIN1, ADD3, TFF3, FBLN5, RNASE3, CDH6, TCEAL3, SLC75A1, SPMAP2, NECTIN1, DMD, LTF, RNF128, PAQR8, MYC, LDLRAP1, LINGO2, NAA16, STRADA, HBA2, RAB24, B3GALT4, HSPH1, NXF1, HTR4, ADGRG5, SLC35F6, FNDC3A, RPL14, PIK3IP1, SERPINE2, ZNF30, H2BC12, PAOX, NKG7, HSF2, DLGAP1, HTR3D, EEIG1, SUSD3, TMEM14C, DLEU7, ZNF232, P2RX7, RASGRP1, SCGB2A2, AKR1C3, PDGFA, CXCL5, RADX, LRRN3, H4C8, RETREG1, CEBPE, CD300A, NCK2, MAL, AKR1C2, GPM6A, SMAD4, CCL3, REV1, CMPK1, TUT4, AIF1, ECHDC2, ZNF559, KIR3DL1, ADORA3, MUC12, GNGT2, GPR174, TRAF5, ATP6V0E2, CDS2, POLR2J3, CX3CR1, AASDH, CD2BP2, NAPEPLD, RARB, IGFBP7, CYLD, NTRK1, CAVIN2, GAB3, CCNG1, ERBB2, RFPL2, H3C4, CSTF3, BAG3, RAVER2, ADCY3, TMEM45B, HSD17B12, PABPC3, DOCK10, ATF4, H2BC5, TIMM10B, ABT1, GAL3ST4, GPR6, DDX59, RPS4X, AMOTL1, IFT88, PPBP, GIMAP1, GARRE1, C2CD5, MON1B, EID3, GADD45A, HAVCR2, PKIA, CUX2, ACTN4, ARRB1, ATP8B2, RCAN3, C1QTNF7, REC8, ZP1, TMEM69, SNRPN, OLFM4, AQP6, RIPK1, KCNIP3, FCRLB, RCN1, TRANK1, TNFRSF10A, NREP, BOLA2, SYAP1, NFE2L1, AGPAT2, LEF1, ATP8B4, UGT2B15, CT47A6, AKR1C4, GRAP2, SLC23A1, GSTM3, PRDX6, EDAR, GBP4, MARK3, PRSS27, METTL25B, GFOD1, DCDC1, JHY, MTR, MAP7, SLC6A3, ROM1, OSBPL6, ZBTB18, ATP2A2, CYP39A1, CEACAM1, CD24, CD160, RPL23A, JUNB, C10orf90, CAMP, SLC7A6, MMP28, NOL11, HNRNPDL, BEX3, ABLIM1, RABEPK, HGD, ZBTB16, PLPBP, UBXN7, LGMN, SPDYE1, HOXC4, NRCAM, PAG1, NTM, VAPA, NOMO2, TSC1, KIR2DL1, TCEA3, SLC16A10, SLC20A1, TNFSF4, EPHX2, ZDHHC11, CRIP2, TENT5A, PAGR1, ZNF23, NOA1, OR4K2, TGFBR3, ACAD8, IL7R, CYTH1, BCAP31, PLLP, SMAD7, OLIG2, SARAF, ANKRD36B, TRAF3IP2, UNC45B, AXIN2, NMBR, TOP1MT, ARMCX2, ETS1, C1QB, KIR3DL3, ITGAL, C12orf57, ARPC5L, NMUR1, FASLG, BCL9, SIGLEC10, BRWD1, AKNAD1, FCGBP, GRB14, BCL11B, RORA, CD44, TMEM65, AFAP1L2, SDF4, ECI2
Column: pone.0132542.s013.docx-0-Symbol
Caption: Four hundred probes were DE in 22q11DS vs. controls (p < .005, Fig 2A, **S2 Table**)  Differentially expressed probes (significant at 5% FDR) in 22q11DS (N = 46) vs. controls (N = 66).(DOCX)  Click here for additional data file

Genes (196): ECHDC1, AZI2, CARS2, SFPQ, SEPTIN7, AASDHPPT, RSRC2, MAT2B, CD48, PDHA1, PPA2, SEPHS2, MRPL18, N4BP2L1, MTDH, GPR65, EIF3M, CEPT1, HLA-DRB3, CRTAP, PTPN22, FUCA2, FGL2, MAPKAPK5, DBI, S100A4, NAP1L1, RIN2, STK26, C1GALT1C1, MACROH2A1, HSPD1, TMEM106B, RTCA, EXOSC3, BTBD1, RBM34, PGAM4, CLEC7A, SELENOF, NIPSNAP2, ISCA1, GSKIP, MS4A7, ERGIC2, ZFR, NUP54, CPVL, HDHD2, BUB3, CTCFL, ERICH1, GPR34, EED, EIF4G2, SHTN1, MRPL16, MED23, IBTK, ALDH1A1, ZNF700, DDX17, PARL, RAP1B, KLF4, UQCRC2, CCNH, SP140, GIMAP2, CCDC146, PSMD14, LARP7, FGFR1OP2, USP1, MS4A1, ATP1B3, AP5M1, DEGS1, DR1, LRMDA, IER3IP1, PAPSS1, LAP3, DEK, SRP72, HMGN2, CALHM2, PRMT2, GMFG, CCR2, HAT1, LACTB, LYPLAL1, ITPRIPL2, ADNP, FYTTD1, RTRAF, FKBP3, CCZ1B, CIAO2A, TM2D3, CYBB, HDAC2, UTP3, UFM1, SLC66A3, ARL6IP5, ESCO1, DENND4A, THUMPD1, HMGB1, HNMT, TMSB4X, RBM25, ENSA, NARS1, SNX14, KRCC1, KDSR, NAAA, HSP90AA1, TSLIG3A, LILRB4, FCRL3, P2RY10, PSMA3, MPC1, TMEM167A, TLR7, PRDX3, SPPL2A, RBBP7, RNASEH2B, PNRC2, CCT6A, CD1D, HACD2, CHORDC1, PNPLA8, LTA4H, PPP1CC, PCNA, MEX3C, CPNE8, DLD, SLC71A2, GOLT1B, FRG1, PSMC5, TIGAR, TP53I13, ATP6AP2, CCT3, PEDS1-UBE2V1, DHX15, ID2, DENND6A, GPR160, TMED7, MED28, WSB1, SDHD, NT5C3A, ALYREF, EIF1AX, HLA-F, CUL4A, LUC7L3, DNAJA2, LILRB1, RPL7A, CNIH4, LIMS1, SMARCA5, CD58, IMPA1, ARHGAP27, TCP1, AP3S1, FH, KPNA2, ACOT9, ACTR10, LTAP1, COPS2, RPL37A, IDH1, STRAP, SUMO2, TMEM144, GLIPR1, DNAJC10, OSTC, ADD3, CCNG1, BCL11A
Column: pone.0132542.s016.docx-0-Symbol
Caption: We identified one WGCNA module (Purple, 237 probes; Fig 5A, **S5 Table**)  List of genes in the Purple module, which was significantly associated with psychotic disorder diagnosis in 22q11DS.(DOCX)  Click here for additional data file

Genes (89): DST, MUC2, VGLL1, HMGN3, PNOC, SPINDOC, MSR1, FANCF, CD79B, ADAMTS7, PHLPP1, SLC9A3, SPATA32, PSMC3IP, CXCR5, PLK2, MYEF2, MAGEA4, UBB, PARP8, PRSS35, HOXA13, DBNDD1, CSTB, SERPINA2, FREM2, NFKBIZ, SRI, PPT2, CSRNP3, SPMIP5, ZSCAN21, PRR15, CELF1, ATP8B3, OR4P4, DEPDC5, PTGIS, CES1, OR4A5, LIPC, PAX6, ZNF335, RBM10, KCNH1, CARNMT1, AMER2, ICOSLG, RUFY4, CD72, LAMA5, TNIP3, NAA16, SETBP1, KALRN, VAPB, GARIN2, HLA-DOB, FCRLA, OGFOD3, CSAG3, FCER2, RHBG, LARP1B, WNT8B, B4GALT2, GANC, DMP1, DERPC, RFX3, MADCAM1, CUL3, OR2M3, LMNTD2, SPRY4, CYLC2, OLA1, BLOC1S3, ARF4, TLR10, DNAAF9, LILRB2, MEF2C, AADACL2, TESK1, KCNG3, NEB, CCDC15, UNC45A
Column: pone.0132542.s015.docx-0-Symbol
Caption: we identified 131 DE probes in 22q11DS-ASD+ relative to 22q11DS-ASD- (Fig 3A & 3C, **S4 Table**)  Differentially expressed probes significant (at 5% FDR) in 22q11DS-ASD+ (N = 15) vs. 22q11DS-ASD- (N = 25).(DOCX)  Click here for additional data file

Genes (95): KMT5A, NECTIN4, LTN1, TMCC1, ENAH, BTN2A2, DAB1, ARID5A, WDFY3, PABPC5, PCDHA11, H2AZ2, VOPP1, ACR, TIMM23, CEP112, ADAM29, L3HYPDH, TXNL1, ARPP21, CT45A1, PMM2, UBE2C, RELA, PPP1R18, CRLF2, ZC4H2, AMIGO3, CRISP2, MFN2, PDP1, DLEC1, CTSO, CYP21A2, MCM8, SLC45A2, ZBTB44, SMN1, SENP6, CACTIN, CLEC2D, ZNF460, SLC50A1, OR4S2, TUBD1, MAFF, STIM1, PPCS, ABCC5, PCNX1, HCAR3, OLFM1, NTN4, RGS14, PABPC1, PINX1, DNAI7, RIPPLY2, CD1E, TTLL4, PRR15, TRNT1, TENT5D, HNRNPA1L2, PTGES3, CCNL2, OR2L8, UPF3A, ATP1B3, BAX, SLX9, PRIM1, UBOX5, PTMA, SELP, GUCY1A1, TNNT2, DENND11, CRYAA, GRIK2, CIBAR1, BCAP29, KCNK2, ARHGAP40, ABHD16A, ZNF365, S1PR4, KCNJ4, TSNAX, PIGM, RLBP1, SULT4A1, NUDT6, CEP85L, APTX
Column: pone.0132542.s014.docx-0-Symbol
Caption: 141 probes were significantly DE in 22q11DS-PSY+ relative to 22q11DS-PSY- (Fig 3D and 3F, **S3 Table**)  Differentially expressed probes (significant at 5% FDR) in 22q11DS-PSY+ (N = 6) vs. 22q11DS-PSY- (N = 40).(DOCX)  Click here for additional data file

Paper: PMC4511766
